Paper: PMC12501064 (part 5 of 5)
Gene lists read by software from the paper's tables and supplementary files (Rummagene). Names were converted to human gene symbols, whatever the organism studied; row order is not kept.

Column: 42003_2025_8786_MOESM4_ESM.xlsx-Suppl_Figure_12B-F-Supplementary_Fig_12F
Genes (2083): LRPPRC, CNNM2, RPL34, KPNA3, XPO7, SLC9A7, DNAH3, CIRBP, PTGFRN, EXOSC7, MEGF6, SLC46A3, THOC2, NCAPD2, SYNE1, VCAN, RAB3B, COL9A2, HEPACAM2, NAGK, ILK, CDK17, NDUFB11, ASXL3, EPHB1, LNPEP, GPD2, GJD3, CANX, EEF2, RPL26, LOXL2, MEGF9, PTBP1, PPM1G, SLC12A4, PTPRD, HK1, NHERF2, ACTR2, SLC31A1, DDX39B, ANKRD34C, KIF2A, TMBIM1, ANGPTL8, RPL21, PHF6, MTCL3, RPS3, AHSG, SNRNP70, HSP90AB1, MATR3, CEMIP2, CDC20B, NRDC, ATP7A, SLC20A2, ITGA1, PDIA3, POLR2B, TRHDE, RPS2, ACTL6A, TULP3, HPDL, CLTC, NOL11, NCSTN, NCAPH, KIF20B, SF3A1, ATP8A1, CACNA1S, CSNK2A2, CD81, GDPD5, GLUD1, HNRNPK, NAA38, MCCC1, ESRRB, SPTLC1, CAPRIN2, FAM171B, SF3B6, SND1, PCBP1, IL1RAP, OPA1, RPS14, THADA, SNRPN, SERPINE1, LTBP1, PARK7, GPATCH2L, RAB18, ZNF646, TGM2, KRT77, ARPC2, ITGA6, GTF2I, VCL, CLPB, INTS3, MYL12B, ROS1, PLPP4, FMNL3, GLRX3, COG2, PVR, MTA2, BTF3, RSL1D1, PTK7, NOTCH4, TRPM6, EIF4G1, RPGRIP1L, MAT2A, GNAS, ARPC3, TNXB, RPLP1, RORA, MATCAP2, CCNB3, PRRC2C, PIGR, MRPS31, RAB8A, ACVR1, ACTB, CALB1, RYK, DAGLB, ACTRT1, EMG1, SF3B1, SNU13, CDCP1, SPATS2, RAB13, DPYSL3, TAGLN, ATP5MG, RAB11B, JAM2, MRPL19, VDAC3, PSMA4, PTPRO, LRRC8D, SLC6A6, MUC17, ABCA1, USP3, ERP29, KRT5, UBLCP1, TSLIG3A, ITGA5, CERS2, SNPH, LAS1L, SIGLEC1, USP10, MRPL24, DLST, CPD, ZC3H7B, TUBB4B, VDAC2, RAB10, DSC3, RPL22, GTF3C2, SLC39A10, SLC43A3, REXO1, PCYT1A, LRRN1, EIF4H, EGLN1, CHCHD3, LGALS1, SDCBP, MCM5, RPAIN, ABHD12, BCAS2, ERLIN1, LMNA, CAVIN1, EIF1B, UGDH, SRSF7, CARM1, PRKAG1, JOSD1, TUFM, TKT, DKC1, PGRMC1, GLS, PKP2, RAD21, SEC61A1, SRSF2, B2M, KRT1, EPHA1, PCBP2, CYP51A1, PLEKHG7, ACAA1, SNW1, RNPS1, DLC1, LTBR, HM13, TYRO3, SEH1L, MAPK3, BLID, FRAS1, SMN2, CAV2, GREM1, BIVM-ERCC5, GPX8, KIF21A, ATP2A2, SHROOM4, C4A, NIPBL, EHMT2, RIN3, GLI1, TRPC3, SUGT1, ILF2, ATP6V0C, PDE8A, ADAR, HNRNPLL, PSMD14, RPL10A, PLAUR, HMGCL, MICA, SERPINA5, RPS27, VPS26B, SYPL1, ACSL4, IBA57, PTPRS, AAK1, DHFR, CS, LMNB2, PTPRC, RALY, BUD31, CCAR2, ADGRL4, PACSIN3, TP53BP1, HSPE1, ALDOA, ALDH7A1, FBRSL1, TMCC2, SCARF2, PLIN2, MAPK4, RPL23A, RPL11, SUSD1, BTBD8, TEX13C, HIGD2A, EPRS1, PITRM1, ERBB2, RPS28, TTC28, LRP1, RPS18, OR8G5, CTTN, TNNT3, CFAP99, GULP1, NRXN2, SLC39A14, SRRM1, CALD1, WDR77, RRBP1, ADGRL2, DIP2C, SMCHD1, TACC2, MAST3, MPRIP, ZZEF1, SLC25A20, VSIG2, COPG1, RPS9, GABRA3, PFKP, SEC24A, PABPC1, FZD6, CEP170B, ARPC4, DYSF, DDX42, CCDC186, TMEM183A, HSPD1, CDH13, ARFGAP3, EEF1E1, PDZD2, GSTP1, HDAC1, EEF1D, BIN2, TUBA1A, HLA-A, ATAD3A, TMEM184B, NUP205, PRXL2A, SLC4A2, VMP1, SNX18, DCAF8, STEAP3, RBFOX2, ZNF154, IL17RA, FBN1, ENPP1, CFL1, AMIGO2, ACTN4, FXYD5, TNS3, RELA, TAX1BP3, ZNF786, SLC9A1, MEST, UBA1, BMPR1A, MET, RET, SRPX, GNAO1, CCT2, ITGAV, CLMP, DNASE1L1, PTPRG, POLQ, ANTXR2, FAM3A, FLOT2, ITGA4, ITGB4, ENO1, MRPL39, AKAP8, SLC7A2, HEATR1, MYH4, IL17RC, KIAA0930, SLC39A6, MGAT5B, PALM2AKAP2, CCT7, HNRNPR, EP400, LONP1, DCTN2, IL18BP, LHFPL2, TMEM47, ETF1, PSMC6, LRP6, RCN2, LRRC8C, PRMT5, EIF3G, MRPL44, SLC24A2, NEDD4, ATP4A, HSPA8, DCAF13, TPK1, MEIOC, ZCCHC2, TLN1, FRMD4A, PRRC2B, CD151, GIPC1, HMCN1, THRAP3, CRYBG1, RPS10, PDE6H, NGEF, LEPR, PLS3, TMEM258, DAD1, MRPS11, CLTA, TGFB2, RGS11, KARS1, BAZ2A, MAP4, C3, SYMPK, H2AZ2, HNRNPA3, DST, TOB1, KRT8, ANKRD26, RPS16, GPX1, BACE2, ZNF441, GET3, IGSF22, JPH4, HYOU1, SEMA4C, PRPF19, TECR, DDC, PODXL, UGGT1, DCBLD2, SFXN5, IGFBP7, KRT2, KANK2, LRRK2, MAP1B, PLXNB1, FBL, UQCRC2, RPS5, GAR1, CSPG4, EXOSC6, DNTTIP2, ATP23, ITGB1, LMO7, ACTR3, CASP8AP2, SEC62, EFCAB8, ATP5PD, CREB1, H3C7, RGMB, MYOF, PSMC3, CDC42, RPS15A, MACF1, HLA-B, DDR2, FYN, ATP6V0A2, SLC4A7, PSIP1, COL18A1, NDUFS3, RRP7A, SORT1, SYNE2, ACOT7, OTUD1, ELAPOR1, ALKAL1, BTN2A1, PCNT, ANXA2, DNAJA3, AREL1, KIAA1549, THBD, SF3B3, PLA2G15, MRPL45, PTPN6, MACROH2A2, CSNK1A1, RPL38, DISP2, PRPF40B, CDON, TXNDC5, REXO4, DDX47, SIGLEC10, ARFGEF3, RELN, RPLP0, ATP11C, SLC2A1, PCYOX1, ACACA, CCT4, ATAD3C, MAGOHB, EDF1, ARF4, ARHGAP35, ALDOB, HSPB1, PSMC4, CTNNA1, KRABD3, MAPK1IP1L, SEC24C, PSMC2, OCLN, SMARCA4, RPS4X, CALM2, OPLAH, WNT5B, NECTIN2, SRP14, DNMT1, CDH2, PPFIBP1, PLP2, TMEM33, PABPC4, AKNAD1, GPC6, SYF2, POLG, MUC16, RPL15, NAXE, RPS27L, PGD, TJP1, HAT1, CNNM3, NUP160, CDH4, CXADR, FAS, FLNA, ZGRF1, RBM39, DSG2, INKA2, MOXD1, XPR1, SSBP1, LAMP3, ARHGAP44, ANTXR1, ANKRD17, NRP2, CD55, SFT2D2, TENM3, BAG3, RINT1, ZDHHC5, SEMA3C, PI4KA, FGF2, MAPK15, TOP2A, SPHK1, NECTIN3, LYST, SLC12A2, RTRAF, ANK2, HUWE1, PEX3, AP3B1, TXNDC16, CUL3, SAMD5, LOXL1, PDLIM7, BACC1, HIGD1A, SERINC1, ATP10A, EIF3E, FREM2, SCAF11, RPS13, CTBP2, ABCC8, CKAP5, SCN2A, PPP4R3B, SLC26A6, IER5L, PRKDC, BANF1, GAB2, TOP2B, TMEM43, COL8A1, HNRNPL, SNX17, RAI14, APP, NUP93, FOXC2, TRIM29, BEAN1, PPAN-P2RY11, FAM234A, NEXN, ADRM1, DIAPH3, SHISA2, G3BP1, ANOS1, PHLPP2, CHAMP1, NEB, BAZ1B, CAPRIN1, DDR1, NRP1, LAMA4, ZC3HAV1, UGT2A2, DPYSL2, VTA1, HSD17B12, LLGL1, PDCD11, TENM4, NNT, PARP6, IGSF3, RBMS3, ATP6AP1, CCDC73, KHSRP, DOCK7, IGSF10, SEMA3E, SRRM2, FXR2, ARL1, BSG, MINPP1, HNRNPF, ZC3H14, MYBBP1A, PCDHGB5, ATP10D, GNG12, PCMT1, WDR55, PLXNA4, H2AC19, SYCP2, ANXA7, SERPINH1, TMPO, RPS15, MOV10L1, CLPTM1, RPL36, FAU, SLC25A5, SF3B2, PXDN, CAPN2, MRC2, MMAA, TCOF1, ATP5MF-PTCD1, CACUL1, ETV5, USP11, SLC6A9, ITPR3, PYGB, LEKR1, AGPAT1, KRT6A, SLC22A7, MTHFD2, DAB2, PSAPL1, NOP56, NT5C3B, H2BC3, TIMM50, PHLPP1, CCDC80, CPAMD8, ZDBF2, HMCES, WDR12, ACTA2, ELOVL5, PSKH2, CC2D1A, GMPS, NUP62, GCN1, ULBP3, GNS, LARS1, DDX39A, RACK1, ZNF649, HSPA5, CCL15, AMER1, DDX3Y, SRSF1, SRRT, EIF3I, PSMD2, SPATA2, PCDH10, AP3B2, UTRN, FEN1, XRN2, CGN, WDR36, PCDHGC3, RAB5A, NPM1, SLC8A1, TMEM132A, TUBB6, SURF4, MSANTD3, RBBP4, ADAM19, ATP11B, RIMKLB, NOP58, SLC25A24, TTYH3, ITIH1, APOB, DOCK10, VIM, RGPD2, GALNT2, SNRPD1, FASN, LRCH4, SEMA7A, MAPK1, FOXP2, CDC7, HR, DDX18, IGSF9B, TIAM2, RHOA, SCAMP3, PPP1R9A, P2RX5, RECK, EFNB2, CNTNAP4, CELSR2, MTX1, ATP5F1B, RPL4, PRDM11, LCP1, GATA4, ATXN7L1, HNRNPAB, SLC9A6, NELL1, AKT3, ZBTB16, SRPRB, AP2A2, SLC5A3, PDCD6, RFTN1, SNRNP40, CYP4A22, COPB2, ATP6V1A, LRP10, RBM17, NPEPPS, API5, RPS21, STK35, RECQL, MCMBP, ZNF74, SUPT20H, PIEZO1, RAD1, ABCF1, TDRD6, CAPN1, NDUFB3, RAC2, PA2G4, EMD, BAX, RPL7, UQCRFS1, ARF1, FBP2, PTCD3, MAGED2, YEATS2, KMT5C, ADCY2, ABCC1, PRKCQ, PTPRJ, UPP1, GPAT4, DIS3L, THY1, GJA1, NIBAN2, COL12A1, ATP5F1A, SFPQ, SLC1A5, SLC16A2, CABIN1, MAP4K2, FBXO47, TMEM123, SDC2, SH3GL1, RUVBL2, NOL6, MAP2K4, MRPL16, SLC25A11, HMOX2, SNX27, IGF1R, ASPM, VPS51, RAB19, PCDHB14, EAF1, PLCE1, FTSJ3, GNL3, HEG1, PEAK1, IQCH, GOLGA5, HRAS, RPL6, JUP, CAMK4, PALLD, C1orf141, COQ8A, LAMC1, SLC16A3, RCC2, MTREX, HEATR5B, EIF2S2, CPNE7, NBEA, SERPINA1, FUS, PRDX2, CRKL, DDB1, EIF3M, ST13, AIMP1, M6PR, ROBO1, VDAC1, BMS1, MAGOH, SAFB2, NAT10, GIGYF2, PPP1CB, PTPRT, SNX9, TFG, MEAK7, GLMN, HDGF, SLC38A1, PFN1, AFDN, LCLAT1, FBXW10B, LRRC4B, PSMD11, CDC23, CDC50A, DYNC1H1, SLC25A6, PHB1, TRIM28, CARD11, SRSF3, ANO6, CCAR1, SLC30A10, LAMC2, RPP30, ATP5ME, GANAB, MECP2, HTRA1, RBM15, DNAH2, BAG4, RPS17, ZNF621, DACT1, RRAS2, NIF3L1, SLC19A1, MYBPC2, CADM1, SPAG11B, GLCE, PCDH9, ZRANB3, NONO, RRP1B, H1-3, CDC42EP3, EIF3B, IL6ST, PLXNA2, BTN3A1, CACNA2D1, USP7, SMC2, EXOSC2, SETD2, TTN, PRELP, FAM9B, KIF5C, CCDC110, TRAK1, CBX3, ADAMTS19, ECI2, CORO1C, KRIT1, KRT9, ZFHX3, RAC1, IPO5, DNAJC13, KIAA0825, ALG5, CAGE1, DAB1, HP1BP3, KIAA1549L, SMARCC1, SQOR, PRKCSH, CYFIP1, ANXA6, DERL2, SHMT2, ELFN2, BROX, KRAS, SERBP1, ATP2B1, CCNT1, CAND1, COXFA4, HMGN1, PDHB, ATP6V1H, RPL10, TCERG1L, TPP2, TLR4, FH, AGRN, SLC20A1, SPTA1, MYLK, PPP6R1, MXRA8, MACROH2A1, NCR3LG1, CYB5B, CLDN12, IMMT, MTHFD1L, PDS5B, TMEM67, PGAP6, NUP153, DDX27, CDR2, FXR1, STRN, FGFR1, CDH10, EIF4A1, P3H4, SYNCRIP, FLNB, NLGN2, EEF1G, H2BC5, MIB1, AKAP8L, OXSR1, KPNA2, PPIE, HTRA4, PROCR, SLC16A7, CCT6A, LDHA, PFKFB2, PHB2, UNC13C, DSP, ACBD3, STT3A, FSIP2, ACADVL, DNAH14, ATP6V1B2, ITGB6, TAF15, PDCD1LG2, GTF3C5, CCDC87, CCDC149, PDGFRB, CDC37, GAS6, MYADM, IARS2, ART5, ISOC2, TTC7A, YWHAZ, ACTN1, ALDH18A1, CENPB, SMARCA5, TXNDC12, FADS2, AHNAK2, HLA-F, SPTLC2, OXTR, FGFR4, SLC26A2, TMEM237, CREB3, EIF2B5, SCN10A, ARHGEF1, TFRC, PTPRB, SEC16A, CHRD, WDR64, SNTA1, ZSWIM6, TLN2, ZNF135, RPL9, LRP8, CKM, RBM14, MAP7D1, EPHB3, ARHGEF4, RCN1, LDLR, ESYT1, PLXNA1, SEL1L2, UBAC2, DYNC1I2, YLPM1, KCND1, MVP, FARSB, PRPF39, PRPF31, VCP, TGFBR1, KCNMA1, ADAMTS20, HACD3, VPS53, PLXND1, PTPRF, PRPF40A, SEC24B, NUMA1, S100A13, MCCC2, NCKAP1, EIF2S1, MCAM, SNRPD3, SLC44A1, TOMM22, TNFRSF10D, RAB7A, RPN1, TUBA4A, ALB, KPNB1, HNRNPDL, CPSF6, EEF1A1, PRDX6, NELFE, BASP1, UXS1, LRRC8A, STAU1, DNAJC9, KCTD9, RANBP1, PCDH11Y, PCSK5, GOLM2, CD276, PLOD3, C8orf88, SPTAN1, GBP5, TDRD12, PNN, GOLPH3, FAP, GFRA4, FRYL, ITGB3, ATXN7L2, EXOSC9, GAS2L3, ARMC9, EIF6, BTN3A2, MCM4, SUPT16H, IVL, HNRNPD, ATP5F1C, GLIPR1, RPN2, SCML2, SHISA9, IGF2BP2, DCTN1, ERLIN2, RGPD1, SLC25A4, FUCA2, YWHAE, PLEKHG1, SLC5A6, SEZ6L2, PHIP, SLC35B2, KCNA1, DDX1, TSC2, SBF1, NOTCH1, RPL35A, COL27A1, NEK7, PLEKHG2, PLEKHO2, ANXA11, DARS1, ACAT1, ERCC6, MTAP, TRIP12, MTDH, GLYR1, ABCB7, NUDT16L1, NT5DC2, LANCL2, ZFP57, MTHFD1, PRMT1, DEPP1, MAP3K20, AP3D1, KIDINS220, ARHGAP4, PGAM1, EML4, CALU, AKAP12, FYTTD1, P2RY13, SAFB, F10, SEC61A2, TSBP1, HIP1, SOS2, ERICH1, FGFR2, DNAH11, F5, PLXNB2, DCAF1, MARCKS, NAV2, FKBP4, ARHGAP5, DEK, RRP9, PSMA7, DBN1, DHX15, SNX19, CHMP7, RGS20, CD44, CSE1L, PSMC5, SRPRA, CHRNA3, CNKSR3, ARPC1B, EIF3F, PTPRM, SKP1, PAICS, DAG1, GLI3, VPS26A, KRT16, PES1, SCCPDH, NEDD4L, CORO1B, TSPAN15, ADAM10, RPS7, HPCAL1, DDX24, DNAJA1, NSF, TRAP1, H4C11, MYO1B, EPHA4, TNC, FADS1, STOML2, NLRP5, RPS8, NGB, ZNF354B, ABHD15, PDIA4, ARVCF, ZWINT, RBM25, GBA1, LPCAT2, NPAT, STXBP2, PRDX3, HNRNPA2B1, EMP3, FAT3, XAB2, RPA2, MYL9, H1-5, CD274, H1-10, TBL3, ACP5, DNAJB6, IQGAP1, PARP1, HADHA, PACSIN2, ARSI, INPPL1, GTPBP4, FAM171A1, ETHE1, DDX50, ITGB5, SPATA32, ATP13A3, HDAC2, ZNF268, OR6S1, MAN2C1, EFNA5, U2SURP, IGF2R, RETN, ERP44, THEM6, TUBB, KIAA1755, PYCR1, ABI3BP, CCT3, KCNN4, DNAJC27, NPTN, DMAP1, TMEM50A, YBX2, SLC4A8, ZC3H12C, PLXNC1, EVI2B, CALCOCO1, F2, PODXL2, RPS11, KIRREL1, DOCK8, RNF20, PCCB, APOA2, EPHA5, PLCB3, RPS24, LIMA1, MINK1, UACA, RBMXL2, CACNA1B, RAD54L, TOR1AIP1, TMEM106B, RPS6, CAPNS1, CAMK2D, RNH1, PLEKHA8, DCBLD1, RANGAP1, PCCA, EFNB1, PLCXD2, UCHL1, RAN, RBBP8NL, TNFRSF10B, DAP3, RAB27A, C9, SELP, SLC1A4, FAR2, MMP14, IMPDH2, CDK16, KRT14, PSAP, OAT, SQSTM1, F13A1, P4HB, PCDHGB1, RPLP2, INTS13, ILF3, RPL13A, VAT1, MLH3, DCDC1, MAGEB1, SRSF11, FKBP8, EFTUD2, ENO3, ALCAM, LRP2, RPL3, FAM120A, GLRX5, RAB3GAP1, MTCH2, VWA8, APMAP, ZNF608, BICRA, HMGCS1, RPSA, FGA, SFXN3, ICAM1, RAP1B, VWDE, QSOX1, MSN, PLEC, LRIG1, SFXN1, SLC7A5, GPANK1, OCA2, POLD1, EPHA3, ZBED11, MOB1A, WAPL, HNRNPCL1, CTNNB1, RPL12, ZNF644, HSP90B1, RFC1, SNRPD2, MYCBP2, CDC42BPB, RANBP2, PRPF38A, SERINC5, CALR, MYOZ3, IARS1, DLG5, PCDHGB2, PLIN3, RPS6KA4, EHD1, FAT1, IPO9, UBE2N, PTPN11, PACC1, PLOD2, CCT5, ORM1, ITGA3, THBS1, COIL, TMEM109, ENKD1, DNAJB11, SLC35F5, GBA2, EIF4G2, SUZ12, CNST, CHD4, EPPK1, CPM, MME, TNFAIP3, ITPR2, PGAM5, TMBIM6, RARS1, GPC1, DERL1, UBXN1, NUDT21, CYB5R3, SART1, TIMP2, FNDC3B, LRPAP1, TIMM13, EIF3D, NUCLEOLIN, RRS1, SEC11A, LITAF, SNRPF, SLC38A2, NDUFB4, F11R, AXL, PTPN1, SHC3, MYH9, GAS7, ITPRID2, HNRNPUL2, SH3BP4, POSTN, ITGA10, CRNKL1, RADX, CDV3, HIC1, KAT2A, GPR179, HSPG2, NSUN2, MPZL1, ZNF106, PDIA6, PSMC1, SRP9, GNL2, CENPT, SEC13, MUC6, PINK1, SETD1A, HSP90AA1, HPX, ZDHHC21, PPP1R8, BAMBI, PABPN1, COL5A1, CEP112, LRP1B, CAV1, CDK6, RBMX, PLXDC1, U2AF1, USP37, SMC3, GRM8, COPB1, EFNB3, SLFN5, CCT8, CDC42BPA, INSR, TCF20, HNRNPU, LAYN, EIF2S3, RPL28, TRMT44, HSPA1B, ADAM12, ERO1A, WLS, PRKCA, SCARB1, HSD17B13, SEMA3A, PRSS23, COL4A2, PRPF6, RAB6B, SDC4, SF1, DDX17, TNPO1, TMEM248, PWWP3B, BEST1, HDLBP, PI4K2A, ELAVL1, UTP4, CKAP4, FLNC, SLC2A12, EZR, ARL6IP4, RPL23, PCDH1, STAB1, TPCN1, SPATA31G1, ANKRD34B, KLRC3, DDX3X, FN1, DSCAM, SMARCC2, PCDHGA11, CMTM6, WASHC2A, EPHB2, NDUFS1, SUPT5H, LOXHD1, SEC61B, SPTBN1, USH2A, CD99, KCNB1, APLP2, FBN3, CCN2, AP2M1, PSPC1, ITGA7, NIFK, PLPP3, RPL18, PRAF2, NEO1, PCDH20, EGFR, TMX3, TPM2, PTPRK, EHD4, AGAP2, ACAN, SMARCA1, EIF2B4, MKI67, SV2A, RPL13, SPIN3, PABPC1L2B, AGT, RUVBL1, AHNAK, HNRNPH3, ZNF770, RTN4, SCD, SFRP1, ARHGEF16, VTI1A, ECE1, NOTCH3, DDX5, UGT3A2, CLDND1, MCM3, RAP2A, GPC4, TERF2IP, NTM, PRDX1, TGFBI, AP2B1, TSPAN14, CDH6, PMVK, YBX1, VIRMA, ACOT9, RPS23, RAB34, SMNDC1, POLR2H, ICOSLG, LAMB1, NT5DC1, DSTN, TM9SF3, TM9SF1, H2AC8, THSD4, ARHGEF17, ADGRA3, RCC1, DTNB, ZNF292, C1orf159, SLC4A10, YWHAQ, SLC6A5, RPL24, EEF1B2, CNTN6, STRAP, RAB9A, HNRNPA1, EPHA2, WFS1, POTEH, ANXA1, SACK1H, CHLSN, NUDC, BOP1, WDR33, VWF, MYEF2, LMNB1, KHDRBS3, TENM1, DHCR24, RAB32, HNRNPA0, ANK1, PTF1A, FRMD6, CDC42EP1, KRT17, HSD17B4, TOP1, DSPP, PC, UBAP2L, EPHB4, CCN1, OAS1, DHX9, AGK, ATP1A1, NID2, LAMA1, KRT39, ABCA13, SLC25A3, HNRNPC, SCRIB, RER1, AP1G2, SLC35F2, CARTPT, HNRNPM, MRPS14, WRN, RAB1B, SEC23A, KIR2DS5, FAM171A2, PTPRE, RPL5, KHDRBS1, SERPINB8, DIS3, ATP1B3, SLC29A1, TCP1, HDAC4, SCUBE1, DAXX, ZFY, STAC3, TRIM50, ANKRD50, RPL27, SLC44A2, ESYT2, HNRNPH1, GAPVD1, RLIM, CPNE3, SMTN, MDGA1, PLAU, SCARB2, TEX10, RPL31, PHGDH, SMARCB1, TCF4, VARS1, BTN3A3, KRT10, ARL6IP5, CCDC69, CNNM4, CD9, MELK, STOM, NAP1L1, DET1, VTN, PGRMC2, PUS10, PCNX3, SLIT1, CTPS1, PPIA, HLA-G, UTP6, UBB, RPS12, ITIH3, COX4I1, CAPZA1, STEAP1B, RPL37A, NOTCH2, IDUA, TMEM63B, CDS2, PARD3, CAPNS2, LRRC8E, PKM, MPDU1, DLAT, EIF3L, ARCN1, SCN1B, HFE, HECTD4, DNAJA2, BMPR2, MSL2, CHAF1A, MTMR1, GATM, ASPH, SCFD1, KRT12, GAA, GARIN4, MT-CO2, HNRNPUL1, RELB, PCDH7, LACTB, CTNND1, LAT, MMP2, NDUFA9, APOA1, PCDHGB7, SF3A2, ATP5PO, G6PD, PSMD7, LGALS8, FAT4, CST3, TPBG, ITGB8, DUT, STX12, RBM14-RBM4, TBR1, ZKSCAN8, UTP15, NT5E, CRTAP, CNNM1, AP2A1, MYL6, SDC1, SLC3A2, HLA-C, ITGA11, COX10, PPP2R1A, SF3A3, CD109, SNRNP200, RELL1, HSPA9, ACLY, NR2F2, LBR, CLIC4, STEAP2, RNF207, WIPI2, SENP1, TOMM40, ZNF821, ADAM9, ADGRE5, COPA, KDM4C, KCNK6, PEAR1, H1-2, IFI16, ENPP7, CASR, XTBD1, WFIKKN1, XRCC5, KRT80, IGSF8, TGFB1, NCEH1, MRPL37, VASN, PSMD3, KRT19, RPS26, ZSCAN5A, TUBA1C, IRX1, INF2, FLOT1, CAT, RAB2B, PPP1R12A, DDX21, LANCL1, RAD51AP2, CACNA1A, PDS5A, SRI, NUP214, RPL27A, MIDEAS, ALPI, PLK1, GLYAT, CADM4, C1QBP, RPS20, PLOD1, MRPS5, ALYREF, ELL, PLCD3, PRDX5, SHOC1, CTSB, UHRF2, TARDBP, TRPM7, BCAS4, NDUFA10, WDR3, CROCC, PUF60, INO80B, MYO1C, TOR1AIP2, COPZ1, CD99L2, GGACT, CENPF, PCDH18, RTCB, CAPZB, ANKLE1, PWP2, DDOST, FUBP3, CPT1A, SIRPA, PTBP3, DNM2, MPND, DNAJB2, ACADS, ANXA5, SMARCE1, EIF4A3, CTSD, PCDH12, EIF3A, ZNF207, RAB14, NLGN1, ZYX, LTAP1, U2AF2, ATP2B4, GLG1, SP100, HNRNPH2, SON, MYORG, COPE, STAT1, SMC1A, ARID5A, MCM6, HADHB, SMAD9, TRIM24, EWSR1, USP5, CAD, SLC6A18, ATP1B1, XRN1, LDB1, FGB, HS6ST3, ROR1, MYLK4, FLII, NOP2, PPIB, LAMA3, ITGA2, RPS25, PRPF8, SLC35G1, KRTCAP2, CSNK2A1, SELENOO, GFPT1, BCAM, TPM3, CSDE1, RAI1, CMBL, CELSR1, BCL2L13, GAPDH, TNFRSF12A, IL13RA1, WDR46, SLC16A1, MAP1A, BOD1L1, ANAPC4, CFLAR, POLDIP2, CYTH2, ATP8B1, MARVELD1, PFN2, XRCC6, CD47, FIS1, ULK2, EXOSC10, SNTB2, ZFC3H1, SLC30A1, CNTRL, GPR176, BUB3, PTX3, SYT1, CAMLG, ACOT4, CDC5L, DNTT, ATAD2, DHX57, DDX46, XPO1

Column: 42003_2025_8786_MOESM4_ESM.xlsx-Suppl_Figure_14-Supplementary_Fig_14
Genes (22): NDST2, HS3ST1, HS2ST1, GPC2, CSPG5, SDC3, HS3ST3B1, GPC6, EXTL3, NDST1, GPC1, XYLT1, NDST3, SDC1, SDC2, HS6ST1, SDC4, CSPG4, HS3ST3A1, EXT2, EXT1, GPC5

Column: 42003_2025_8786_MOESM4_ESM.xlsx-Suppl_Figure_18B-Supplementary_Fig_18B
Genes (7): CSF1R, P2RY12, CX3CR1, TREM2, MERTK, OLFML3, TMEM119
